Source: Rummagene, which extracts columns of genes from supplementary tables. Genes are given as human symbols even where the study used another organism, and not in the table's order.

Genes (2315): RERE, CFL2, TRABD2B, TRIM2, TLR5, ACAT1, C8orf33, TMCC1, EPHA2, MVB12A, ZNF43, ADD3, HHAT, EHBP1L1, FGF18, ZNF655, ELK3, CDC7, LRRC8C, SMIM3, ZNF684, MAPKAPK2, CIRBP, THAP4, SPRY2, GMDS, AGO2, CFAP52, COL13A1, TBC1D8, CCR3, TAPBP, EFHC1, FGF2, SLC38A9, CSPG4, ANGPTL4, SIL1, SEMA4F, TNRC6A, PRKCD, PREX2, KLHL6, TIRAP, HS3ST3A1, PRRC2C, UHMK1, UST, YWHAQ, HTT, SIPA1L3, TMEM254, SECISBP2L, TRMT61B, CTR9, ENG, BCL3, PTGS2, NDRG1, ZNF438, VLDLR, SORCS2, AQP10, DENND5A, KCNS3, TBC1D2B, PRDM5, TRIO, MEAK7, CLIP2, ZNF474, ADRA1D, TGM3, CTTNBP2NL, SMKR1, SSH1, SYNJ2, SMC1A, HMCN2, METAP1D, IGF2BP2, BPGM, SSR3, AFAP1L2, ETS1, PTPDC1, TIFA, CCL3L3, ABCC9, MKLN1, CCN6, PSMC6, FAM234B, PITHD1, AZIN2, PLPP4, FOXJ2, PRICKLE4, KIFBP, SLC1A7, CRACR2A, CCDC88C, AURKB, CLMN, ZBTB17, TANGO6, LGALS1, AP3S2, C12orf60, B9D2, GLRX, POP5, ARHGAP28, SHE, TSC22D1, ZNF354B, LAPTM5, HIC1, SLC4A7, ASB1, NKAIN1, CSF2, CLTRN, CTSF, GADD45B, ATP6V1B2, EFHD2, NMRAL1, IL33, ZDHHC7, ID2, SSPN, HEG1, RASSF5, RND3, TPO, MTHFD2L, DAGLA, RREB1, C20orf141, ARSB, C1R, NINJ2, RBPMS, SCFD2, PHLDA3, LITAF, HAGHL, TRAPPC12, MB21D2, FAM43B, TSPAN15, SLC16A9, AMOTL1, SH3D19, IQCK, DCLK2, SLC25A33, TXNDC15, TNFAIP3, DUSP22, SF3B2, MT2A, CASTOR1, KLF2, DDX3X, SLC27A3, SORBS1, PLA2G4C, SMARCA2, BSDC1, NKX3-1, ACSL3, RAET1L, NIBAN3, GGT5, IER2, HPD, ADRA1A, CYP26A1, TBC1D16, SYNE3, ARHGAP32, DIAPH1, TACC2, CRY2, NEMP2, PCGF5, EMILIN2, BEST1, CFLAR, TRMT44, PODNL1, PRDM16, ULK4, HTR1D, MFSD2A, RBMS2, PIGP, ZFHX3, LRBA, KCNMB4, NOG, BNIP3, URGCP-MRPS24, PIM3, BIN1, RIMS2, PITPNM1, ETAA1, NTRK2, ITIH5, EAPP, CBLB, GNAL, KAT2B, TSPAN9, RAMP1, KLF6, NR1H3, HOXA3, MACROD2, SH3PXD2A, TGIF1, ESYT2, DNAJB5, PARP14, MAP1B, BCKDK, CORO2B, FGF1, STAB1, SIRAL2, TMCC3, SLFN12L, ERRFI1, HDGF, STMP1, OTUD7A, MCRIP2, RRN3, SNRPD1, AKT3, TMEM181, AFDN, MAPK8IP3, GFRA2, FMOD, PHYHD1, CADM1, TJP2, SUFU, TOP1, LIF, MTHFR, FBN1, CHIT1, LRRN2, SEMA5B, RSF1, C2CD4A, TMEM80, NFATC1, TRIP10, CLCN2, HIPK2, ZMIZ1, AOPEP, TMPRSS13, DNAJC2, C2CD2, MUC12, HORMAD2, ARPC1B, DNAJC10, CCL26, SLC6A6, SLC22A23, SPATS2L, NR2F1, ACTN1, ADARB1, PALM2AKAP2, CYP27C1, HVCN1, TNXB, OSR1, METRNL, RAB8B, BCORL1, DLGAP1, RAB44, NT5E, AP3M2, SLC7A1, CHCHD6, ARSD, VEZF1, STEAP1B, KIF21B, LHFPL2, MECR, ERGIC2, RNF150, ASAP3, GNG4, NLRP1, TLL2, TIMP2, DAPK2, MACROD1, MRC2, NAMPT, EFCAB6, DIP2C, MAGEF1, APBB2, KCNQ1, JAK1, CTSA, FABP6, MGAT5, ELOF1, C9orf72, COLGALT2, CABP1, PDGFA, ARID3B, BRAP, PLXNA1, PELP1, EFCAB13, RNF26, SMG6, R3HCC1L, NEMP1, TCF7L2, MAP1LC3C, PLCL2, CDH1, CSNK1E, CACNA1G, KICS2, TIAM2, CYB5R2, NDUFS5, TTF2, ADGRB1, IRX5, GEMIN7, ALDH9A1, SDC4, CELF2, DIPK1B, FLVCR2, SUMF1, B3GALT4, SEMA3C, GPC6, NCOA7, MED9, BCL9L, C17orf58, PGBD5, ZBTB7A, OGDH, TNFRSF8, PRR5, RAD54L2, ZFTRAF1, MVP, TTLL5, SLC35E2B, PXYLP1, SAMD12, ZNF365, FZD5, GALNT15, TLN2, MYO6, ENO3, CCDC89, DYSF, DNAAF5, SDHAF1, FAM161A, IYD, AKNA, FGFR2, MLH3, PPARGC1A, DGKZ, MAP2K5, CHST11, CPT1C, FAM220A, ARMC2, TRIM66, SNAP47, TRIM59, ZNF391, GADD45G, FHDC1, GLIS1, MSI2, SPNS2, DLX2, LNX1, SMUG1, KLHL35, ABHD12, HINT3, LGR6, KCNH1, DNM2, TP53I13, DUSP19, GPX4, SLC1A5, PHF19, SLC7A2, EFNA1, GRB10, ASTN2, SEMA4B, TBX19, SLC35E4, ALDH5A1, EHD1, MRTFA, ZFPM2, SCARB2, FAM131A, FLT3LG, ZNF668, IRF2BP1, UXS1, KBTBD12, F12, DNAJC9, FAAP20, MANBA, LPAR1, SZT2, RAB3C, TENM4, VAT1, SRCAP, ROR1, DENND3, SH2D6, MRM2, ZNF623, SLC25A22, HSD17B4, RNFT1, PGM3, FNIP2, CCN2, EFNA3, NPRL3, WDR11, PKIG, SLC9B2, CP, GEM, PHYHIP, AHCYL1, CERS2, SRC, VRK2, FMNL2, PRR5L, RBPJ, SRGN, ARL4A, NFIA, NRIP1, NUMA1, E2F3, OR5AK2, PFKM, ZCCHC14, COL16A1, ADAMTS4, ARHGEF10L, PDCD11, NIPAL2, PARD3, TFIP11, WNT10B, PTGDS, SLC4A1AP, PRKCA, LMAN2, PDE3A, FOXQ1, CILP2, SLC43A3, GNG2, BAHCC1, CTAGE1, GPR3, PDGFRL, TSHZ2, ZNF93, NPAS1, DDX31, DYNLRB1, TMEM44, NEMF, SFRP1, CAMK1D, C1orf35, IRF8, RNF214, RALGDS, CCR7, CASP4, CDR2L, SEMA4A, ACAP3, BDKRB1, CRYBG3, SLC2A5, BOLA1, SMIM35, MAML3, WDFY1, CHEK2, ATXN7L1, CPXM1, SLC35D4, NDUFA12, ADAMTS9, GRHL1, POLR1A, POLM, FMO3, HJURP, KIAA2012, TDRD7, LCMT2, PRKCE, NID1, ZYG11B, BNC2, NFIC, MEDAG, DNMT1, SLC12A8, CTH, RPRD1B, TAGLN2, GATA6, POR, SLC51A, YBX3, RUNX3, PPFIBP1, ANO6, KANK4, TM9SF4, ZDHHC23, KDM6B, TTC39C, TNFRSF18, IFI16, CAMK4, SPEN, CLIC4, TRAK1, CREB5, LMNB1, ZFTA, CES4A, NAV1, FAM50B, DYNC1H1, CSF1, RBMS3, IKZF3, ARHGEF3, RRAD, ZNHIT3, NSL1, FAM216B, ADAM9, ESR1, CNTN5, HMGA2, POLR1D, SMYD3, TXNRD1, TGFBI, FAM193B, DRC9, EIF2D, ARMH4, CSNK1D, H2BC17, RNF32, PPFIA2, PSD3, ST6GAL1, MELTF, CD68, SSH2, DNM1, C1QTNF6, CCN5, SLC9A7, FRMD8, RPS6KA6, IMMP2L, SIAH1, LARGE1, MYRF, LGALS8, LMO7, PID1, CYTL1, LRP5, ENPP1, PLB1, FBXL7, CAMTA2, TRAPPC3, S100A7, PPP1R14B, PODXL2, CFAP251, KDM5C, FAP, CRLF1, DISC1, AP1S3, JMJD4, PRDX6, GNG7, CDX1, NDOR1, ADAMTS15, ZBTB35, C4orf36, SYTL3, STK10, PLEKHF1, PRCC, CA4, GALNT6, CHD9, PSME3, FOSL1, DBNDD2, MAPK1IP1L, TNIP1, FBXL2, LDLRAD3, SHC3, CXCL3, NTRK1, PPM1F, SHC2, RETREG1, LDHA, CHLSN, EFHD1, TMEM255B, SLC2A9, YPEL2, VWA2, KAZN, HIP1, FGFBP3, CSNK1A1, MCM5, PLGRKT, UBE2G1, BACE2, CLIC6, DAB2IP, CLIP4, ATG13, RARRES2, SCT, PNRC1, ANKS1A, ANXA4, NNMT, MAP3K11, TAB3, DRAM1, IL6, A4GALT, PKP2, SLMAP, ANK1, CELSR1, CLDN11, SSRP1, DOT1L, KRT75, FBLN2, DLG5, STON1, CDH11, UNKL, LRMDA, CBR3, P4HA3, GNB2, POLR2D, NDE1, ABLIM1, TMC1, HOXC4, CEBPA, KCNK5, IZUMO1, COL6A5, LRP10, SYNDIG1, SQOR, ZNF331, S1PR3, EIF1, PALM, COLEC12, CAMK2D, BRINP1, GPR176, ALDH1A2, WARS1, C1RL, TSPAN11, BCAN, PTH1R, RNF135, PYROXD1, IGSF22, TG, ATP10A, PI4KB, ROBO3, SLC37A3, TSPAN14, CABLES1, NFKBIA, DHX58, F2RL1, DOCK5, N4BP1, PPM1K, FAM78B, PLCG1, TXNDC5, CYGB, TRMT1, SUSD6, LYRM1, MBNL2, OR10J1, TNS2, MCUB, NFAM1, ELMO1, PXDN, ZNF510, ANKRD42, NQO2, HDAC7, LBH, ATP6V1G1, CD276, PARP11, ARID5A, PLA2G5, MAP4, DAB2, HSPB6, CFAP92, NAPG, CMYA5, DCAF5, PDGFRB, HS3ST3B1, MLKL, FAM184A, NEIL1, DENND11, CPQ, C21orf91, CCDC13, FSTL3, KSR2, C11orf68, CHRNA1, UPF3B, TBXAS1, XPO4, SLC25A13, SLC9A1, FGF4, ATP6V1E2, PLA2G4E, RBM47, IL4R, CTNNA1, EEIG2, COL4A2, AKR1C1, NRP2, WNT5B, ACER2, RBX1, ITGA9, LIPA, IFIT3, KCNJ2, HAS1, CLK1, FAM170B, PACSIN1, RNF144A, VMP1, ZNF423, DHX15, FAM24B, PPP4R2, RASSF8, ARAP2, ZDHHC14, TNFAIP2, ASCC1, EFCC1, PLAT, MED15, ADAM12, HDAC5, EIF2AK4, GAB2, ADTRP, CNN1, SMS, LRATD2, CXXC5, SCPEP1, GNAO1, SDCBP2, LOXL1, TEAD3, XAF1, AGTR1, ZNF561, LSAMP, IKBKB, GINS2, FMNL3, MYC, SLIT3, DDX60, BOLA3, MLLT10, MGLL, KATNIP, HBP1, DAZAP1, SAMD11, C6orf89, TRIT1, GRM5, CBR1, HGF, PLA2G6, RASGRP3, HHIP, EPHA6, C16orf95, TWIST2, UQCC1, TSEN15, TRIM44, SPATC1L, LRRC4, MTCH2, LRRK1, UBE2E1, SLFN5, CIBAR1, NAV2, AP2S1, IFT140, NGLY1, GATAD2A, YPEL3, P2RX2, IL1R1, MBP, ZBTB40, C10orf90, MAN1C1, FAM178B, PAMR1, SLC14A2, ZNF416, STAMBP, BHLHE40, BORCS5, PTGFRN, TMED5, PTP4A2, LURAP1L, CTSH, BIN3, QNG1, PI4K2B, SLC48A1, LRP3, COL4A1, TFPI2, TRIM37, SDK1, FMNL1, TNS3, PNKD, RGS2, C3, BCL6B, SPECC1L, CDK11A, DNMT3B, SERPINE1, KCTD12, MMP28, EVL, SPIDR, FAM120B, ZNF90, GPATCH4, ATP6V1E1, SH3GLB1, TMTC1, TPPP, NEGR1, LHX4, KRT5, MRTFB, CLEC16A, SGIP1, PARVB, SPMIP3, PBX1, CUEDC1, CHID1, CYSLTR2, RAB27B, WBP1L, BIRC3, MAP3K14, ABLIM2, SCML4, HK2, ENKUR, ITGB8, DLGAP2, SDC1, DDIT4, AUTS2, STMND1, HOGA1, ESPL1, PDK4, ROR2, TRMT2B, NUTF2, SPATA13, NUBP1, SGMS1, PRIMA1, PGS1, IGSF9B, MROH9, EPDR1, STARD13, LPL, NXN, NOVA1, INTS5, GREM1, MACF1, S100A6, NSMF, XPNPEP1, FOXO1, OSBPL5, WARS2, SPECC1, ACTL8, MTURN, SH3GL1, NGFR, IGDCC4, PGM1, DYM, MCHR1, PIP5K1C, RABL2A, CYB5D2, WDR38, FBXO36, HLA-E, ARHGAP44, LAMC2, ALG1, FBXO47, CDC42EP2, TBC1D1, CCNI2, PCGF2, METTL16, PANX1, ADAMTSL2, KIF1B, CORO1C, RD3, ERMP1, CFB, ABCB8, NGRN, PTPN6, SHCBP1, JTB, CROCC, STAT5B, SLC24A4, WIPI2, ZNF346, SNAI1, DGKQ, GNL1, CDK20, NUP153, ZRANB2, EMP1, PTK7, ZNF239, MAMDC2, NSMCE1, AGL, IRAG1, VWCE, CYP1B1, CAMTA1, CAMKK1, NID2, CDH23, TUB, MRPL37, TEX2, DNER, TMCO4, TPPP3, CA12, LRP4, ENSA, PIGU, SH2D5, IKZF4, ANKRD28, ABR, LASP1, FRY, EEA1, ESRRG, ZBTB7B, TIAM1, ALAS1, ARHGEF2, SYNPO2, EVA1C, TSPAN13, PXN, EGLN1, COL15A1, TRAF3IP2, CYB561, ERCC1, MR1, PKNOX2, ARHGAP20, AKNAD1, ADGRA2, ELN, PTPRT, ARRDC2, MTA3, DGKH, PPP1R13L, SHMT1, RNF220, TGM2, COL1A1, STAT6, INTS3, PTPN1, SLC25A18, AP4E1, DOCK2, DHRSX, ASB13, NGEF, NCOR2, UTRN, EIF4EBP1, LIPG, ACOT11, POM121, MAPRE2, DEPDC7, FBLN5, FMN1, KHDC1, ETV4, RMDN2, ADRM1, PDE4B, GAREM1, IFNAR2, ARSI, TRIM4, WNT11, SLX4IP, TGFBR3, METTL15, CAVIN2, ZNF575, ADAM23, PXT1, TENT5C, JAK3, NOP10, LIMA1, PRTFDC1, KIF11, MAP4K4, WDR18, SLC38A6, TNN, CYP26B1, SLC43A1, BCAS1, RAB7B, WDR33, TMEM100, DUSP5, SYVN1, KIAA1217, TGFB2, PCNT, MYL4, CARD19, AFAP1, SOCS2, CCND1, GLI2, XBP1, RCOR1, IL1R2, PSEN1, FGFR4, EGFLAM, CPLX2, RAB33A, ITPR1, HIP1R, MICU1, GASK1B, ERG, RAB3IL1, SLC24A2, WASF2, GPR150, ISLR, MFAP1, ESR2, PRNP, PIERCE1, PEX6, MINAR1, CA11, KCNJ10, SRGAP1, PSMD11, ASS1, PHGDH, CD40, MYO10, ZHX3, LOXL2, IL34, KCNK15, PIK3C2B, TNFRSF1B, FBLN1, RUNX2, DNAI2, TMEM72, FRMD4A, USP10, FAS, SPIN1, TPGS1, SEC11C, NYAP1, ADAMTS3, DUSP1, HARS2, GPBAR1, NFIX, SH3BP5, KCNMA1, EIF4E, FXYD2, HCN2, KCNJ12, MEN1, SUMF2, JAM2, SPRED2, VPS35, CDC25A, CRAMP1, RAPGEF4, MRPL20, P2RX4, DGUOK, LZTFL1, CLEC2B, SFXN4, FRMD4B, SPON2, ADGRD1, ATG5, CD46, FNDC3B, TRAPPC10, KIAA1549, ADCY9, LDAF1, FAM120C, MPRIP, PTPRS, NCOA4, LEF1, UBXN1, EPS8, ME3, AGTRAP, BAG3, CTSB, KCNE4, OSMR, B4GALT3, PM20D2, NCR3LG1, PMAIP1, MESP2, HEBP1, RASA3, ZFP90, DDX49, TEX35, TBC1D10A, MIDEAS, ZNF709, NSFL1C, TBC1D22A, COA1, LONRF3, NAA50, IL6R, BACH2, ARID5B, DHCR24, RANBP3, CAPN2, BTBD2, FXYD5, JMJD1C, TXNDC2, IGF1R, NMT1, ASAP2, CANT1, BNIP5, PDGFC, CENPM, GLG1, ACOX3, MB, MEOX1, CSMD2, SLC2A3, PLCB1, ARSJ, ATF6B, BPI, INCENP, NXPE3, TICAM1, FOXN3, DOC2B, AMPD3, IL36R, SSC5D, BMPER, ELAPOR2, EGFR, C6orf132, NXNL2, ZBTB2, ZNRF1, SPTBN1, EXOSC3, PRICKLE2, HAAO, TLR6, ZNF287, RECK, CAPN5, ZBTB46, NTN5, TMEM135, RHEB, SHROOM3, CLN6, DTX1, GPAM, EVC2, MAN2B1, MICAL3, ITGA11, EML2, PLEKHA4, CDK14, OSGIN1, MICOS10, CABIN1, ICAM4, ATXN1, SMYD4, GTF2IRD1, GLIS3, TTC23, PLEC, TENM3, STAB2, NDUFAF7, EFR3A, THY1, NIBAN2, SLCO5A1, ARL5A, PPFIBP2, MAPRE1, GALNT18, IFIT2, AKAP13, PEAK1, FLNB, HCRTR1, PLK2, GLI3, MBNL1, KIF5B, IL18R1, STAM, COL5A1, GPR39, PPP2CB, BMP6, EBF3, MARK1, CCDC40, TTC14, GALNT2, UBD, SPSB1, RHOH, PYROXD2, NMNAT2, SLC4A8, CHD2, MATN2, JUND, PDPN, ASCC2, GEMIN8, SVIL, COMMD4, L3MBTL4, RAD9A, SLC30A10, IRAK3, PEBP4, PRKAR2A, HNF4A, AHNAK, FAM20C, HCFC1, WASHC5, ZBTB16, KLC1, DCHS2, COL3A1, SH2D3C, CLINT1, SASH1, GSE1, AQP2, CYTH1, COX7A2, PLXNA2, RPS6KA1, ITGB5, CD34, COL8A2, ICAM1, RAB23, ID3, MYOF, RFX2, SAMD8, OLFML2B, ACTR6, PAK6, TSC22D2, THSD4, ERGIC1, CD320, FXYD1, GAK, RAPGEF1, PRDM11, AIFM2, KL, SYN3, SLCO3A1, JAG1, CAPZB, DAND5, ABCC1, C12orf75, HOXB3, CAPN1, LPIN3, MMRN2, SNX9, RANBP17, EPOP, FEM1C, HIVEP2, ST3GAL4, BCL2L1, SLCO4A1, RAI1, SAMD4A, SLC34A1, SGMS2, TMEM91, DHRS13, TINAGL1, TNS1, NFATC2, PCDHB1, FILIP1, NEK6, CLN8, BOC, ECM2, TDRP, ALDH1A3, NTM, MARK3, GRHL3, JCAD, COBL, CCL2, POC1A, PPP2R2A, VANGL1, NPNT, ERVH48-1, COL8A1, ASAP1, CD36, SPON1, CCDC170, STX11, NEBL, IFFO1, ARC, EFNA5, URB2, FAM167A, DSCAML1, ACOT2, SLC19A3, UBE2L5, NLGN1, PWWP2A, EDNRB, N4BP2L1, ALK, DLC1, INPP4B, PPCDC, SH3PXD2B, CROCC2, COL14A1, KIAA1614, SORBS2, C14orf132, SVEP1, ACTG2, FKBP1A, CXCL2, RPL3, LONRF2, PRR23E, RAB43, MRPL48, SELENOS, RPAP3, HSD11B1, SPMIP6, SYAP1, ADCY10, STK11, SLC49A3, CPE, ZHX2, HTR6, ZBTB45, GGA1, LRRC8D, C1QTNF5, IMPDH2, CDYL, MUSK, KLF13, ARHGEF26, CACNB4, UBAC2, S100A16, BRD4, PROCR, ADAMTS2, RPUSD2, PRMT6, CACNA1C, HMCN1, HMGB1, CHMP6, LRRC20, ZSCAN30, HSPG2, CKB, IL17D, VAMP5, SOD2, CTIF, KLHDC1, TTI2, ZNF235, SERPINE2, EIF3I, RTN4RL2, UVRAG, DDC, PCSK5, SH3RF3, GRIP2, ZSCAN5A, WWOX, LARS2, NRG3, NREP, PARD3B, TRIM7, CCSER2, PPARGC1B, FZD2, DSE, HOXD8, THADA, DCLK1, IL2RA, TSPYL5, CELSR3, NHLRC2, ST6GAL2, DLL4, TBX3, SLC9A8, VIM, RNH1, PDLIM4, STON2, LRP1, RASSF3, FERMT3, ZBTB7C, ZNF395, CALD1, TP53, FAIM2, TTLL1, AHDC1, RASL12, WDPCP, ARID3A, TSKS, FOXO3, EVA1A, BZW2, NFKB2, PRPF8, NODAL, KCTD21, ACTBL2, C20orf203, BOP1, NIT2, TMEM273, SOX13, ITPR2, BCL2, ACKR3, SEC14L2, LARP4B, RPL39L, SLC2A14, ABTB3, WWC1, NHSL1, TNFAIP8, WDR83OS, COPS5, STRA6, HABP2, KYAT1, ACTN4, WNT2, PHACTR2, IL17RC, HMCES, IRAK2, TLCD3A, TRIM16, PARP16, ITGB1, DNMBP, FLNC, ST3GAL3, TTC7A, GPAA1, SMTNL2, IER3, MYO9B, GYPC, CLIP1, PEAR1, VTI1A, P2RX6, CLCN3, MFSD1, RHBDD2, MORN1, DEAF1, C10orf95, HEYL, MFAP4, RTEL1, SLURP1, NRXN3, ADORA2A, DHX8, RGMA, YWHAG, ADAMTS14, PSMD12, LAMA4, ANKRD55, CASP8, SDHC, VPS13D, IL31RA, PLD1, KDM4B, MIS18A, ZNF215, KCNT2, RNF181, SHANK2, EYA2, SULF1, CUX1, ALDH8A1, PROS1, COG7, POLR2F, MAP2K3, RALGPS1, RUSC2, ARNT, MXRA7, ANK2, PEG10, PIK3CD, MAGI2, FCRLB, PRR14L, CHAF1B, NUB1, HMGA1, ATG4B, CYP7B1, SCARB1, TRIM47, EIF5A2, CRISPLD2, SLC4A2, RPS4X, DAG1, NSG2, ELL, HSPB8, TRPM3, SCG2, FXYD6, CLDN8, RUNX1, SCARA5, FGF14, WDR1, TEX22, ACTA2, HMOX2, GAP43, ZC3H12C, USP9X, TMEM9, DENND2A, LIPE, ARL8B, ATP2B4, TNRC6B, TTC7B, SETBP1, BAIAP2L1, CCDC122, IKBKE, MTHFSD, NDUFV2, RARA, EXT1, MAPK3, STARD10, RPTOR, MN1, TPT1, ITGB3, SOX11, SYNPO, ENOSF1, CERS4, PTBP2, IGFL4, MEF2D, PDCD1, SAMD4B, NDUFAF5, PKM, PTK2, WWTR1, ATP11A, GYG1, CDHR3, C3orf80, RAD51B, RYK, HFM1, ZFP36L1, ZDHHC11B, DLGAP4, FBXO31, LIPC, ARFRP1, ITGA5, SBNO2, KBTBD11, ADORA2B, MYB, TSPAN18, BBX, NTN1, LMOD1, RIPOR1, WDR74, EIF4A1, ZFX, GPRC5A, DPYSL2, SUB1, FHL2, HSPA4L, HIPK1, DUS1L, RBBP8, MED16, CASZ1, CRADD, TMEM217, ASIC1, ATP6V0A1, TRIM29, ZNF852, PKNOX1, FHOD1, CHL1, CORO7, EAF1, POLA2, VAC14, TGIF2, SLC16A7, TRMT61A, CCDC142, KCNIP1, CTBP2, CTSC, NF1, NOD1, MNT, MAML2, CIBAR2, PAM, EPAS1, RHOBTB1, USPL1, PTRH1, KLF9, BEST4, B4GALT5, UBE2D4, KIF14, CNTNAP1, TMEM119, MRPS5, KCNJ8, STK40, KLHL29, BCO2, NUMBL, NIBAN1, ZNF429, ID1, ARHGAP22, CDK18, GSG1, SLC39A14, PIP5KL1, SLC35G2, COL18A1, CDCA7L, TNFRSF10B, CEMIP, SLC29A3, RIGI, AMD1, ZNF219, ZNF844, LPP, PHLDB1, CSNK1G3, FGD2, TVP23A, LMO3, IFT122, RCN3, PDXK, IRGC, CD28, TMT1A, UMPS, LMCD1, PTMA, GAS7, PTGES, ARHGEF9, THRAP3, MSRB3, SLC1A2, GSTO2, CCDC43, C1QTNF1, SLC11A2, PARD6B, TP53BP2, ADAMTS1, CEP85, TNFRSF10D, ZNF329, PLOD1, GCH1, SPAAR, PEX5, SRCIN1, INSIG1, RIPOR3, FOXP1, SLC29A1, OPTC, F10, ZSWIM5, ZNF608, CAT, H4C2, ELF1, TMEM209, UTP4, ZNF718, CLSTN2, SLC2A10, CENPP, C17orf67, ARHGEF17, PHC2, PALLD, KSR1, ANXA2, CAPN14, CD9, AKR1C3, SH3BP2, MMUT, GRM8, SMCO4, ZCCHC17, CCDC57, RTN4RL1, COX18, TRAF5, ANKRD44, PPP1R3B, CYCS, SPRED1, GLIPR2, MTHFD1L, DPP9, MYOZ3, H2AC12, MRGPRF, MYO1E, CCS, AXIN2, CEP135, UBASH3B, ZFC3H1, PRDM8, AQP3, TLE1, KLHL26, GAS6, SNX29, FAM171A1, AK5, RANGAP1, FAM111B, PRRX2, COX19, ZFPM1, DCHS1, IER5, PKN1, EIF4G1, PIK3CA, ETFA, TRMT6, MOB3A, KIAA0513, PARD6G, MAD1L1, KDM2B, SSBP4, FHOD3, IFT81, HPS1, TXLNG, PTGIS, PRELP, H2BC11, GRK5, SLC25A4, SCAMP4, NUAK2, SLC35C1, PTGIR, BTBD19, CXCL16, NDST1, EPHA1, CCN1, CTNS, ASCL2, CUL9, CEP83, COL21A1, AK2, ECHDC3, AGAP1, HAS2, PRKAG2, TBKBP1, KCNC4, H2BC13, FASLG, P4HA2, SPAG4, CLDN4, LATS2, ABTB2, ERF, ANP32E, CKAP4, DEGS1, TAFA5, PTPN12, CXCR5, ZDHHC4, RFFL, CDCP1, PFKP, CPN2, CCDC80, CCDC28B, CREB3L1, CD248, OSBPL9, MOG, ABCA5, ARAP3, ZNFX1, ZNF521, SYT11, IGFBP6, ST6GALNAC3, EPHB2, ZDHHC11, STOML1, SLC19A1, STK24, TTYH3, HELLS, C2CD3, PRPF3, LY96, ARID1B, NGF, ANTXR1, ZMYM1, PECAM1, SLC5A6, ZFAND3, WAPL, ZNF385A, C17orf100, NRG2, GNA12, MLX, TEDC2, UCK1, ST3GAL1, TSKU, PISD, WT1, MPZL1, ZNF609, LRRC15, RPS9, SEMA5A, MRPS33, CHST15, FOXL1, AP1M1, MOB3B, NAGLU, UGP2, NECTIN1, PPP2CA, EMC7, GSDMD, SORBS3, MMP2, FAM222B, SFRP4, ABCA4, IL10RB, UBXN8, KIRREL3, ZNF865, RABGAP1L, DCP2, PSMA6, GEMIN2, ZNF230, ITPR3, ZC3H12A, CLU, PPIP5K1, FBXO2, SLC35F1, IGFBP7, ABI3BP, BABAM2, MPDZ, ABCA2, NLE1, FADD, SNX5, DSTYK, SLC7A4, FAM221A, ITPRIP, SPSB4, ZC3HC1, RBMS1, DDR2, SCMH1, STAC2, ATP8B4, SEMA7A, KIAA0930, ANKRD35, SPARCL1, PLAAT2, CNIH3, CDK6, MLXIP, PLAAT3, ZNF610, HK1, WNT9A, LRFN5, BLTP3B, SLFN13, CD44, SOD3, SNX21, KCNK9, WDR5, PNP, PLTP, FGD5, ATAD2, PCOLCE, DNAJC24, TLE3, BASP1, HLA-DPB1, USP24, HS1BP3, PPM1H, PPARG, STK3, CD59, BTN2A2, DMGDH, PLIN2, TMEM87B, PPP2R1B, GADD45A, BMERB1, NOC3L, PRKG1, EPB41L1, CHRDL2, DIXDC1, HMG20B, SYNCRIP, PDE7B, PRPH2, GRN, SUSD1, ZSCAN1, AIG1, ZNF516, ABHD4, ATOH8, ANKRD11, CBX5, LSP1, EPB41L3, HUS1, SART1, CLMP, AEBP1, GUCY1A2, WDFY2, SYNGR1, SLC25A1, RXRA, ABL1, ATG7, BRSK2, MPDU1, NUCB2, HMBOX1, MAST4, IFNGR1, LY86, SOX8, KANK1, YWHAZ, DAPK1, SERGEF, ELF2, FAM110B, ATXN7, ZNF532, STK38L, IBTK, ZNF213, SMAD3, DNAJB12, PHF20, DGKD, MAFG, HSD11B2, CCNDBP1, KCNJ15, ENAH, FUOM, LYZL1, IWS1, RNF207, EBF1, CYTH3, FIGN, AP1G1, NKPD1, CTSL, ARRB1, CPNE7, GABPB1, DYNC2I1, PPP1R3C, NTMT1, SERPINB9, CEP85L, PTPRE, SALL1, ADAMTSL4, ZNF33B, UNK, LRRFIP1, BMP8A, TBCD, CHIA, UNC5B, F3, TM2D1, MLLT11, QDPR, ZG16B, HIF3A, RPH3AL, DNAAF1, BMPR1B, GXYLT2, LURAP1, DNAAF11, PHACTR1, LMNA, MYH13, PIEZO2, ZNF3, MCC, INO80D, VCL, NEDD4L, NFS1, SLC28A1, ETV7, PBX2, B9D1, PLA2G4A, GRK7, KLF15, CCL22, GLS2, ZNRF3, THBD, FBXL20, DDB2, ZNF267, MTSS1, ARHGAP10, SLC1A3, TK2, ADAM19, SPDYA, ECE1
Column: gutjnl-75-7-s025.xlsx-DAPs_iCAFvsmyCAFclosegene-gene_name

Paper: PMC13311983 (part 3 of 3)
